Paper: PMC10991821 (part 1 of 2)
Gene lists read by software from the paper's tables and supplementary files (Rummagene). Names were converted to human gene symbols, whatever the organism studied; row order is not kept.

Column: fnins-18-1309684.nxml-Table_2-Gene_symbol
Genes (19): E2F1, STX1B, CRHR1, ARSA, LAT, SNCA, ARL17B, PRSS36, SPPL2C, ABCB9, CCDC62, NSF, EFNA3, MMRN1, FAM47E, SEC23IP, CTSB, HLA-DRB1, FMNL1

Column: Table_1.xlsx-Supplementary_Table_1-Unnamed_1
Genes (41): KAT8, TMEM163, NUP42, NCOR1, KLHL7, STX4, TTC19, PRSS36, RNF40, MMRN1, TNNI3K, LAT, DGKQ, ARSA, SNX17, CFAP119, PPM1G, DRAM1, PLEKHM1, TMEM175, GALK2, SNCA, E2F1, NUCKS1, CTSB, ARL17B, MCM9, ZBED11, ZSWIM7, ZNF391, EFNA1, FAHD1, KRTCAP3, CENPV, OR3A2, AMIGO1, CD38, RAB29, MEIOB, PRSS53, KNTC1

Column: Table_1.xlsx-Supplementary_Table_1-Unnamed_2
Genes (45): CENPV, PRR14, ZBED11, CCDC158, RPL3L, GAK, IDUA, CD38, ZNF391, ZNF513, PPM1G, PLEKHM1, EFNA1, SH3GL2, SNX17, CTSB, AMIGO1, ZSWIM7, LAT, CFAP119, PDLIM2, NRBP1, NUP42, ZNF79, ADORA2B, SEC23IP, TTC19, LRRC37A, STX4, OR3A2, ARSA, MEIOB, RNF40, TMEM163, DDRGK1, KAT8, NUCKS1, PRSS36, KNTC1, FAM47E, VKORC1, FAHD1, RAB29, MMRN1, TNNI3K

Column: Table_1.xlsx-Supplementary_Table_1-Unnamed_3
Genes (59): ZC3H7B, ITGA3, WNT3, LRRC37A, ZSWIM7, VKORC1, DRAM1, CD38, PLEKHM1, OR3A2, SNCA, CFAP119, NUP42, CRHR1, NCOR1, ZNF391, ZBED11, HLA-DRB1, KRTCAP3, RAB29, KAT8, SLC26A1, HIP1R, SNX17, MMRN1, ZNF646, PRSS36, SYCP3, CCDC158, AMIGO1, TMEM163, LAT, TNNI3K, NUCKS1, FAM47E, MEIOB, PPM1G, RNF40, TMEM175, NDUFAF2, CTSB, ARL17B, STX4, SEC23IP, FAHD1, SLC30A10, STK39, ADORA2B, GFER, SCARB2, TTC19, ARHGAP27, ARSA, ARL17A, EFNA1, HOPX, BIN3, CENPV, KLHL7

Column: Table_1.xlsx-Supplementary_Table_1-Unnamed_4
Genes (58): E2F1, CCDC158, ZSWIM7, FAM47E, FAHD1, CFAP119, DGKQ, ASF1A, ZNF646, ARHGAP27, NUP42, CTSB, MMRN1, ARSA, MCM9, LRRC37A2, ZNF391, NSF, SLC26A1, GAL, PRSS36, RAB29, SPPL2C, CD38, NMT1, ARL17A, CCDC62, TMEM175, BIN3, ATXN7L2, SYCP3, SNX17, GAK, FMNL1, SCARB2, KAT8, SETD1A, NRBP1, HLA-DRB1, MAPT, HIP1R, VKORC1, RETREG3, ZNF668, ADORA2B, IGSF9B, MEIOB, EFNA1, DRAM1, RNF40, CYLD, AMIGO1, PODXL2, WNT3, CENPV, TTC19, EXOC5, ZBED11

Column: Table_1.xlsx-Supplementary_Table_1-Unnamed_5
Genes (59): BCL7C, E2F1, ZNF646, KAT8, FAHD1, MAPT, RETREG3, LRRC37A2, TMEM175, RNF40, EFNA1, DGKQ, GAK, AMPD3, EFNA3, NUCKS1, MCM9, WDR86, CTSB, ZBED11, ENTREP3, LZTS3, ARSA, CFAP119, CENPV, LRRC37A, NRBP1, DHX57, SPPL2C, CCDC158, VKORC1, HLA-DRB1, SETD1A, STX1B, IGSF9B, HIP1R, ZNF391, RAB29, KRTCAP3, NGB, IFT172, SCARB2, SYCP3, ASF1A, NUP42, CD38, CCDC62, PLEKHM1, ADORA2B, ARL17A, FMNL1, FAM47E, AMIGO1, ZSWIM7, ATXN7L2, PRSS36, NSF, ARHGAP27, MMRN1

Column: Table_1.xlsx-Supplementary_Table_1-Unnamed_6
Genes (66): MEIOB, EFNA1, TNNI3K, CDC42, ZNF79, FAHD1, AMIGO1, CD38, PRSS36, PPM1G, CCDC158, IFT172, ZSWIM7, ZBED11, CFAP119, PDLIM2, DHX57, HSD3B7, ARHGAP27, DNAAF9, NDUFAF2, OR3A2, MMRN1, CENPV, CTSB, KRTCAP3, ADORA2B, CRHR1, LRRC37A2, NOD2, PLEKHM1, RETREG3, E2F1, NRBP1, SEC23IP, BCL7C, TMEM217, SH3GL2, TTC19, ARSA, ZC3H7B, IDUA, LRRC37A, EFNA3, NCOR1, NUP42, SLC26A1, RNF40, LAT, HLA-DRB1, AK7, ZNF391, TMEM163, ZNF668, KAT8, SCARB2, ARL17A, SPPL2C, DRAM1, FAM47E, RAB29, IGSF9B, STX4, VKORC1, NUCKS1, TMEM175

Column: Table_1.xlsx-Supplementary_Table_1-Unnamed_7
Genes (45): AMIGO1, DRAM1, ZSWIM7, ZNF646, SCARB2, TMEM175, MEIOB, ZNF391, LAT, ZNF668, ARSA, ERCC8, CD38, CFAP119, FAHD1, CCDC158, CDC42, IDUA, OR3A2, CENPV, PLEKHM1, STX4, CRHR1, KRTCAP3, SNX17, SH3GL2, NUP42, VKORC1, NUCKS1, RNF40, EFNA1, MMRN1, CTSB, RAB29, ZBED11, ARL17A, ARHGAP27, LRRC37A2, IFT172, ZNF341, ADORA2B, NRBP1, PDLIM2, SPPL2C, KAT8

Column: Table_1.xlsx-Supplementary_Table_1-Unnamed_8
Genes (51): NDUFAF2, TMEM175, TTC19, PLEKHM1, LRRC37A, TNNI3K, E2F1, LAT, EXOC5, ADORA2B, KAT8, ZSWIM7, ZBED11, DGKQ, ZNF513, AMIGO1, GIN1, PRSS36, MMRN1, HSD3B7, CDC42, BIN3, ZNF646, OR3A2, ZNF391, CTSB, CCDC158, CRLS1, SNX17, FAM219A, FAHD1, CENPV, NCOR1, CAPRIN2, CFAP119, STIL, ARSA, DRAM1, VKORC1, IDUA, CRHR1, STX4, RNF40, PAM, FAM47E, NUP42, WNT3, EFNA1, IGSF9B, RAB29, LRRC37A2

Column: Table_1.xlsx-Supplementary_Table_1-Unnamed_9
Genes (44): TMEM175, CFAP119, E2F1, RAB29, CENPV, KAT8, CTSB, DRAM1, CAPRIN2, ZNF391, NUCKS1, NUP42, RNF40, ADORA2B, MCM9, ARSA, AMIGO1, MMRN1, TTC19, FAHD1, VKORC1, ZBED11, ZSWIM7, LRRC37A, PLEKHM1, EXOC5, TMEM163, NCOR1, DDRGK1, MEIOB, OR3A2, FAM47E, TUFM, PRSS36, CCDC158, SCARB2, ATXN7L2, ARL17A, WNT3, LRRC37A2, CD38, STX4, TNNI3K, SLC25A24

Column: Table_1.xlsx-Supplementary_Table_1-Unnamed_10
Genes (61): NCOR1, KRTCAP3, TMEM175, LRRC37A, ZNF391, KNTC1, SRCAP, OR3A2, ARSA, GALK2, TTC19, IFT172, ARL17A, FAM47E, GPR139, SLC26A1, CAPRIN2, ORAI3, ZYX, CD38, SEC23IP, HMBOX1, FAHD1, MCM9, NUCKS1, ATP11A, DYRK1A, ZSWIM7, CRHR1, CFAP119, STK39, KAT8, CTSB, VKORC1, LAT, CCDC158, MEIOB, DRAM1, ERCC8, STX4, ARHGAP27, NDUFAF2, WNT3, ZBED11, BCL7C, KLHL7, EFNA1, ADORA2B, RAB29, RNF40, SCARB2, PLEKHM1, ZNF646, AMIGO1, DISP3, CENPV, TNNI3K, NUP42, PRSS36, MMRN1, PAM

Column: Table_1.xlsx-Supplementary_Table_1-Unnamed_11
Genes (51): NUP42, SNX17, ADORA2B, ZNF391, ZC3H7B, LAMP3, TMEM163, TTC19, ZNF646, CTBP1, ZSWIM7, OR3A2, ARSA, NUCKS1, RAB29, ARHGAP27, FAM47E, CCDC158, TNNI3K, ZBED11, PRSS36, ARL17B, LEMD3, STX4, RNF40, STK39, NDUFAF2, MMRN1, SCARB2, FBXO34, ITGA3, AMIGO1, FAHD1, E2F1, CENPV, ARL17A, CD38, KAT8, NCOR1, CTSB, CRHR1, PLEKHM1, EFNA1, TMEM175, HLA-DRB1, CFAP119, GALK2, LRRC37A2, HIP1R, LAT, DRAM1

Column: Table_1.xlsx-Supplementary_Table_1-Unnamed_12
Genes (37): SLC26A9, PRSS36, KAT8, CRHR1, LRRC37A, FAHD1, AMIGO1, CCDC158, FAM47E, HLA-DRB1, DRAM1, MMRN1, KLHL7, PDHB, ZNF391, E2F1, TMEM175, DDRGK1, CTSB, ARSA, SEC23IP, WNT3, PRSS21, NUP42, EFNA1, TNNI3K, AKT3, TTC19, DGKQ, ADORA2B, ZNF646, ZBED11, SCARB2, RAB29, OR3A2, SCAF11, CENPV

Column: Table_1.xlsx-Supplementary_Table_1-Unnamed_13
Genes (40): LRRC37A, ZBED11, ARSA, ZNF391, TNNI3K, RIT2, OR3A2, ABCB9, E2F1, DGKQ, PLEKHM1, SCARB2, WNT3, HLA-DRB1, ZSWIM7, MCM9, KNTC1, RNF40, KRTCAP3, CAPRIN2, NDUFAF2, CTSB, IDUA, RAB29, MMRN1, TTC19, CENPV, AMIGO1, KAT8, HAVCR1, EFNA1, STX4, CCDC158, ARL17A, FAM47E, SEC23IP, TMEM175, NUP42, FAHD1, ADORA2B

Column: Table_1.xlsx-Supplementary_Table_1-Unnamed_14
Genes (138): MAPT, E2F1, OR3A2, ZBED11, STX1B, PRSS36, EFNA3, LEMD3, PRSS53, ENTREP3, ZNF668, ZNF513, AK7, ORAI3, SCAF11, EFNA1, WNT3, TMEM163, STK39, GAK, HMBOX1, SLC30A10, FAHD1, PDLIM2, ITGA3, ARL17B, LAT, NOD2, NUCKS1, CYLD, NRBP1, CCDC62, SETD1A, PODXL2, HLA-DRB1, RIT2, MCM9, ASF1A, PRR14, WDR86, CFAP119, LAMP3, STIL, DISP3, ATP11A, SH3GL2, FBXO34, MEIOB, PDHB, DNAAF9, FMNL1, HOPX, ZNF391, IGSF9B, ZC3H7B, ZSWIM7, RETREG3, CRLS1, NGB, IFT172, ARSA, ATXN7L2, GAL, TNNI3K, CD38, SEC23IP, ZNF341, FAM219A, SCARB2, DRAM1, SNX17, TTC19, GIN1, HAVCR1, CTBP1, LZTS3, VKORC1, PRSS21, HIP1R, DHX57, KRTCAP3, RPL3L, SYCP3, SLC26A1, NDUFAF2, ERCC8, ZNF646, IDUA, GPR139, BCL7C, AKT3, TMEM175, ADORA2B, CENPV, DDRGK1, PLEKHM1, KNTC1, NUP42, ZYX, ZNF79, ABCB9, PPM1G, SPPL2C, TMEM217, HSD3B7, CTSB, CRHR1, LRRC37A2, KAT8, RAB29, GALK2, BIN3, CCDC158, STX4, DGKQ, MMRN1, CDC42, GFER, PAM, TUFM, SRCAP, EXOC5, DYRK1A, SLC26A9, AMPD3, AMIGO1, NSF, RNF40, ARHGAP27, NCOR1, FAM47E, CAPRIN2, SNCA, ARL17A, SLC25A24, LRRC37A, KLHL7, NMT1

Column: Table_1.xlsx-Supplementary_Table_2-Unnamed_1
Genes (35): DGKQ, TMEM175, AMIGO1, NUCKS1, RNF40, ZBED11, MMRN1, NCOR1, TNNI3K, KRTCAP3, PLEKHM1, CFAP119, ARSA, OR3A2, RAB29, PRSS53, STX4, CD38, SNCA, SNX17, CTSB, ZSWIM7, LAT, CENPV, ARL17B, PRSS36, MCM9, NUP42, MEIOB, EFNA1, E2F1, ZNF391, TTC19, TMEM163, KLHL7

Column: Table_1.xlsx-Supplementary_Table_2-Unnamed_2
Genes (35): NUP42, RAB29, CFAP119, CD38, PRR14, CTSB, FAM47E, ZNF79, CENPV, TNNI3K, PRSS36, ZBED11, SNX17, ADORA2B, MMRN1, TTC19, ZSWIM7, LAT, LRRC37A, RNF40, FAHD1, IDUA, SEC23IP, KNTC1, GAK, ZNF391, RPL3L, ZNF513, OR3A2, SH3GL2, MEIOB, CCDC158, EFNA1, PLEKHM1, AMIGO1

Column: Table_1.xlsx-Supplementary_Table_2-Unnamed_3
Genes (49): KLHL7, MEIOB, ZNF646, LRRC37A, CRHR1, ARL17B, SLC30A10, NUCKS1, FAM47E, FAHD1, MMRN1, CENPV, ZBED11, TNNI3K, ARL17A, CTSB, SYCP3, CD38, STK39, VKORC1, SLC26A1, ITGA3, SCARB2, HLA-DRB1, ZSWIM7, TTC19, WNT3, RNF40, PLEKHM1, PPM1G, HOPX, LAT, KRTCAP3, STX4, SNCA, SEC23IP, TMEM175, NUP42, RAB29, PRSS36, BIN3, ZNF391, CFAP119, ARHGAP27, EFNA1, DRAM1, ADORA2B, SNX17, KAT8

Column: Table_1.xlsx-Supplementary_Table_2-Unnamed_4
Genes (49): E2F1, CFAP119, ZSWIM7, MCM9, AMIGO1, KAT8, EXOC5, FMNL1, MEIOB, FAHD1, ARL17A, SYCP3, MMRN1, SETD1A, HIP1R, HLA-DRB1, ZBED11, FAM47E, LRRC37A2, TMEM175, PODXL2, GAK, ZNF646, NSF, SNX17, ARSA, ATXN7L2, SLC26A1, TTC19, MAPT, DGKQ, RNF40, EFNA1, NMT1, ADORA2B, NRBP1, VKORC1, CENPV, CCDC158, ASF1A, IGSF9B, ZNF391, SPPL2C, SCARB2, RAB29, CD38, DRAM1, WNT3, NUP42

Column: Table_1.xlsx-Supplementary_Table_2-Unnamed_5
Genes (50): FAHD1, CD38, MAPT, CTSB, ARSA, MMRN1, NSF, IGSF9B, FMNL1, DGKQ, E2F1, RAB29, RNF40, SCARB2, PLEKHM1, ADORA2B, ASF1A, DHX57, IFT172, TMEM175, NUCKS1, FAM47E, ENTREP3, ZNF646, NRBP1, SETD1A, CENPV, CCDC62, ZSWIM7, MCM9, EFNA3, ZNF391, KAT8, GAK, ARHGAP27, STX1B, VKORC1, CFAP119, ARL17A, ATXN7L2, ZBED11, LRRC37A2, SPPL2C, HLA-DRB1, LZTS3, EFNA1, NUP42, KRTCAP3, LRRC37A, PRSS36

Column: Table_1.xlsx-Supplementary_Table_2-Unnamed_6
Genes (59): NRBP1, BCL7C, OR3A2, DHX57, CDC42, CCDC158, VKORC1, ZNF391, PPM1G, SLC26A1, CRHR1, TMEM175, LRRC37A2, HSD3B7, NUP42, CENPV, ADORA2B, ARHGAP27, TNNI3K, AMIGO1, NDUFAF2, FAM47E, STX4, LRRC37A, HLA-DRB1, ARL17A, NCOR1, SCARB2, CD38, IDUA, EFNA3, RETREG3, CFAP119, IFT172, SH3GL2, RAB29, AK7, TTC19, EFNA1, IGSF9B, FAHD1, ZC3H7B, LAT, ZBED11, MMRN1, MEIOB, E2F1, CTSB, DNAAF9, ZNF79, NUCKS1, KRTCAP3, TMEM217, ZNF668, TMEM163, PRSS36, ZSWIM7, KAT8, PLEKHM1

Column: Table_1.xlsx-Supplementary_Table_2-Unnamed_7
Genes (37): DRAM1, RNF40, PLEKHM1, MEIOB, SCARB2, OR3A2, ZNF668, ADORA2B, CDC42, ERCC8, CD38, SH3GL2, NRBP1, RAB29, CTSB, VKORC1, ZNF391, ZNF646, MMRN1, PDLIM2, ZNF341, ARL17A, ARSA, NUP42, AMIGO1, CCDC158, LRRC37A2, ZSWIM7, ZBED11, LAT, KAT8, NUCKS1, KRTCAP3, CFAP119, ARHGAP27, FAHD1, TMEM175

Column: Table_1.xlsx-Supplementary_Table_2-Unnamed_8
Genes (44): MMRN1, TNNI3K, SNX17, TMEM175, AMIGO1, TTC19, STIL, CAPRIN2, IDUA, HSD3B7, LRRC37A2, LAT, STX4, GIN1, EFNA1, NDUFAF2, RNF40, DRAM1, OR3A2, FAM47E, PLEKHM1, CCDC158, KAT8, ZNF646, CRHR1, CDC42, ZNF391, ZNF513, ZSWIM7, RAB29, DGKQ, IGSF9B, NCOR1, FAM219A, PAM, CRLS1, WNT3, EXOC5, ADORA2B, PRSS36, ZBED11, LRRC37A, E2F1, NUP42

Column: Table_1.xlsx-Supplementary_Table_2-Unnamed_9
Genes (36): TTC19, AMIGO1, PRSS36, CTSB, SLC25A24, MCM9, RAB29, LRRC37A, TMEM175, FAHD1, ZNF391, CENPV, RNF40, MMRN1, ZSWIM7, PLEKHM1, ATXN7L2, NCOR1, CD38, NUP42, ZBED11, DRAM1, ADORA2B, CAPRIN2, STX4, VKORC1, CFAP119, TNNI3K, TUFM, LRRC37A2, WNT3, ARL17A, OR3A2, DDRGK1, KAT8, FAM47E

Column: Table_1.xlsx-Supplementary_Table_2-Unnamed_10
Genes (50): SRCAP, DISP3, SLC26A1, FAHD1, CENPV, IFT172, MMRN1, TTC19, CTSB, ADORA2B, ERCC8, HMBOX1, KNTC1, SEC23IP, KAT8, ZNF391, STX4, ZSWIM7, PLEKHM1, TNNI3K, RAB29, MCM9, GALK2, MEIOB, PAM, OR3A2, BCL7C, WNT3, AMIGO1, CFAP119, NDUFAF2, FAM47E, DRAM1, KRTCAP3, PRSS36, DYRK1A, LRRC37A, KLHL7, ZYX, CD38, ATP11A, ARHGAP27, ZNF646, GPR139, LAT, ZBED11, NUCKS1, NCOR1, ARL17A, CRHR1

Column: Table_1.xlsx-Supplementary_Table_2-Unnamed_11
Genes (38): CFAP119, E2F1, CCDC158, CD38, HLA-DRB1, FBXO34, ARL17A, NUP42, TMEM163, RAB29, DRAM1, FAM47E, STK39, CRHR1, ARHGAP27, ARL17B, LRRC37A2, STX4, CENPV, ZNF391, ADORA2B, KAT8, OR3A2, TNNI3K, MMRN1, FAHD1, RNF40, GALK2, ITGA3, TTC19, ZBED11, TMEM175, NDUFAF2, CTBP1, NUCKS1, ZSWIM7, EFNA1, PRSS36

Column: Table_1.xlsx-Supplementary_Table_2-Unnamed_12
Genes (30): NUP42, SCAF11, ZNF646, E2F1, SCARB2, TNNI3K, PDHB, TTC19, AMIGO1, FAM47E, CTSB, MMRN1, ADORA2B, OR3A2, ARSA, WNT3, LRRC37A, SLC26A9, ZNF391, CRHR1, DDRGK1, ZBED11, DGKQ, SEC23IP, CCDC158, KLHL7, TMEM175, HLA-DRB1, CENPV, EFNA1

Column: Table_1.xlsx-Supplementary_Table_2-Unnamed_13
Genes (37): TMEM175, KAT8, LRRC37A, CENPV, DGKQ, MCM9, STX4, ARSA, CCDC158, TTC19, KNTC1, HLA-DRB1, NDUFAF2, MMRN1, SCARB2, RIT2, OR3A2, RAB29, FAM47E, AMIGO1, ZBED11, EFNA1, WNT3, ABCB9, CAPRIN2, KRTCAP3, ZNF391, FAHD1, PLEKHM1, NUP42, CTSB, TNNI3K, RNF40, ARL17A, IDUA, E2F1, ZSWIM7

Column: Table_1.xlsx-Supplementary_Table_2-Unnamed_14
Genes (125): STX1B, ZC3H7B, TMEM175, TUFM, SEC23IP, FMNL1, SCAF11, FAHD1, ARSA, ZBED11, BCL7C, DNAAF9, CFAP119, CTBP1, PDLIM2, ABCB9, KRTCAP3, SPPL2C, LZTS3, CCDC62, SLC30A10, SH3GL2, CRHR1, ARL17A, ZYX, ERCC8, IDUA, SLC25A24, GPR139, MCM9, CDC42, FBXO34, E2F1, BIN3, KLHL7, CCDC158, PDHB, GAK, SLC26A1, DHX57, NUCKS1, PRR14, IFT172, RAB29, WNT3, ITGA3, EFNA3, DISP3, TTC19, RIT2, SYCP3, FAM219A, AK7, MEIOB, KNTC1, ZNF668, NSF, LRRC37A, HMBOX1, NUP42, TMEM163, PODXL2, OR3A2, ASF1A, FAM47E, RETREG3, CTSB, EXOC5, SCARB2, KAT8, DYRK1A, EFNA1, SNCA, PRSS36, LRRC37A2, PRSS53, MMRN1, ARL17B, ENTREP3, TMEM217, NCOR1, LAT, TNNI3K, ADORA2B, CD38, CAPRIN2, STX4, NMT1, NRBP1, STK39, STIL, ZNF79, PAM, SRCAP, ATP11A, SNX17, ZSWIM7, HIP1R, GIN1, IGSF9B, ZNF391, PLEKHM1, ZNF341, AMIGO1, VKORC1, CENPV, NDUFAF2, DRAM1, ATXN7L2, HLA-DRB1, ARHGAP27, DDRGK1, HOPX, SLC26A9, PPM1G, SETD1A, GALK2, CRLS1, MAPT, HSD3B7, ZNF646, DGKQ, RNF40, RPL3L, ZNF513

Column: Table_1.xlsx-Supplementary_Table_5-Unnamed_2
Genes (166): RAB3C, SEMA6D, CCDC136, LRPAP1, DHX36, SH3BGRL2, SCN2B, INSYN1, GDAP1, TMEM132B, GFRA1, RAB6B, KCNQ3, SEZ6L2, PAK1, ADAM23, NTN1, TOX2, BRWD1, MAP4, ARRDC2, ARMCX5-GPRASP2, SLC8A1, UBE2QL1, NRXN3, UNC80, HIGD1A, SLC2A13, UBASH3B, TMEM178B, SYT4, LRP2, CCDC85A, SNCA, DOK6, FAXC, NAPB, B4GALT6, SLC16A14, SYT13, KCNIP4, KRT222, KIF26B, VPS36, LONRF2, EPDR1, GABRA4, PSMA5, LRFN5, MRAP2, MACROD2, HYCC2, PAK3, CEP41, KCNMB4, PCDH20, B3GALNT1, CNTN4, RAB27B, SV2C, GSK3B, FGF12, SLITRK4, ATP6V1C1, CALN1, CELF4, TUB, PLCXD2, SSTR1, VSTM2L, ANKRD50, UBE2V2, CCDC184, ABTB3, PKIB, GPRASP2, NKAIN4, CTXN3, CLSTN2, SMIM10L2A, LRRC3B, LASP1NB, REPS2, TMEM273, PACSIN1, DCLK1, CBLN2, GNB5, RAB11A, RDX, PPM1E, KLHL1, ANKRD29, PNMA3, C2orf80, KIF21A, RIMS1, PDK4, SV2B, PGM2L1, ELAVL2, USP9Y, SEZ6L, CPEB3, PRMT8, SGIP1, NUP93, CADPS, SLC25A16, KALRN, BEX5, CPLX2, SMIM10L2B, JPH3, ARL6, RERG, EBF3, VSIR, DGKH, MKKS, VSTM2A, GPR85, AFF3, BBX, KCNJ6, TAB3, LMBR1, ARHGEF7, SVOP, NRIP3, FKBP5, RAPH1, EEIG2, HENMT1, DOCK5, GLT1D1, NAP1L5, SLC35D3, MAP7D2, UBE2K, PNMA8B, ROBO2, APBA1, SSBP3, ZNF385D, KLHL13, BCAT1, NRXN1, GPR158, LIFR, SGSM1, BEND4, AKAP12, KANK4, SCN2A, NRSN1, SLC14A1, FAM162A, CDH8, SLC39A10, DENR, CACNA1B, ANKRD37, SLC10A4, NPNT, EIF5A2

Column: Table_1.xlsx-Supplementary_Table_5-Unnamed_3
Genes (136): FMOD, OSM, TTR, SPTBN5, SLC6A3, VNN1, NTSR1, CHRNA6, CCKAR, CALCB, BIRC7, ADAMTSL1, SLC10A4, FOXA1, HLA-DRB5, MGAM2, ALDH1A1, LPO, CLEC12A, KRT14, SACK1D, MSH4, CILP, SV2C, PITX3, KCNG3, SDC1, SLC18A1, TPH1, COL2A1, MFAP2, MCOLN3, PRX, CDH1, LRRC38, SACK1F, PTGIS, DDC, FOXD3, DAPL1, CHIT1, GAS2L3, PMEL, POSTN, FGFBP2, GALNTL6, CH25H, PLN, VIT, SCUBE1, MYOCD, DHH, LMAN1L, FOXD2, FRMD1, SLC5A3, INSC, MMRN1, MLPH, SCUBE3, ACTC1, HAMP, GNG13, SLC7A3, CBLN1, CCN3, TH, KLRC2, EN1, SLC18A2, MPZ, COL1A1, COL8A1, MFAP4, COL14A1, MYH11, PLEKHA4, CADPS2, MLIP, ACAN, CHRNB3, CNN1, FEZF1, CLDN19, CALCA, PDGFD, NCMAP, ABCA13, MIA, DRP2, DRGX, SLC5A8, KRT17, KCNK17, SLPI, KCNJ6, SLC36A2, FOXC2, KIF25, SLC2A13, NTF3, DCLK3, LMX1B, GPR26, GLP1R, OSR1, MME, SCARA5, RET, RSPO2, COL3A1, KLHL1, GPC3, TMEM215, SLC5A7, IL17B, FAM180A, METTL27, KCNK5, HTR1B, DRD2, PCDH8, CNTF, SERPIND1, ANKK1, SIM1, HOXC4, SSTR1, TACSTD2, CYP4B1, AGTR1, LMOD3, CYP2S1, SLC35D3, DES, ANGPTL7

Column: Table_1.xlsx-Supplementary_Table_5-Unnamed_4
Genes (700): CACNA1S, KLHL6, FAS, CFAP53, SLC19A3, TLR8, DDC, PLA1A, PKN3, RBP2, SCUBE1, VIM, AEBP1, ANKRD33B, MKI67, VSIG2, C1QTNF4, ENOSF1, CASP12, OPN4, TRAM1L1, MTHFD2, PLEKHH1, CA5A, PARVG, TYROBP, MYO3A, SLC28A2, LOXHD1, KLF6, TNFRSF10B, ANGPT1, MFNG, SCIN, EMX2, HMOX1, LAT2, IFNA13, DHRS9, GLRA2, GTF2A1L, IFI44L, KRT86, CHRNA6, C2orf80, CHI3L2, LSMEM1, HPGD, ANGPT2, HSPA1A, SCN11A, MGAM2, IQGAP2, LYN, SPATA17, ADRA2B, CDCA7, PLA2G4A, TTC29, TIPE3, DEDD2, CLEC5A, XIRP1, APOL4, FAM90A10, GJB3, HLA-DQA2, HTR3E, CD58, MLPH, GOLGA6L26, CPVL, COL11A2, DIRAS3, PKDREJ, SIX4, RGS18, GNG11, MAGEC1, SLC35F3, RNF122, GALNT12, LRRC71, FGFRL1, FES, H1-5, CUX2, NABP1, AKR1C1, PLA2G10, ITGA11, CXCL1, CFAP96, GNB1L, CD177, RAB3B, SCN4B, USP17L8, IGFBP5, MPZL2, KCNB2, PCK1, CFAP300, C1QC, PI16, ADGRE1, HGF, IGFBP3, CHRM4, LILRA5, RBP1, AJUBA, GALNT3, C1QB, ID3, PTPRC, NFATC1, SEMA3G, TREM2, ZNF467, NFKBID, CASP5, TMIGD3, ABCC3, NUPR1, CERCAM, CDCP1, TAFA2, NFIL3, IL1R2, BCL2A1, MT1H, KREMEN2, GABRE, SIK1, TPBG, OR7A5, HMGB2, VCX3B, CD86, USP17L17, TRPV6, PNMA3, CD163, GPR65, KBTBD8, DNAI3, SLC7A5, ETV4, CFAP210, CT45A10, DCDC1, ZNF703, FCER1G, HEATR9, GOLGA6L1, SEMA3F, CSTA, CT45A8, BAG3, SPR, KRT81, CHI3L1, DRC1, TRIM45, CDH1, VSIG4, ZIC5, BMP4, TNFRSF6B, GIPR, ANXA1, FABP5, BCL6B, FCGR2C, IFITM2, IL7R, FOXJ1, LHB, IER3, STIP1, CYP4F3, NPFFR1, PRX, OTOF, HAVCR2, TNFSF13B, KLF5, CHORDC1, APOC2, C5orf58, MS4A7, LYZ, EGFL6, CDKN2A, LGR6, SMPX, LAPTM5, TP63, CLUL1, KRT19, TPH2, RSPH10B2, CT45A2, DLL4, NEK5, CDA, MYO5C, H3C15, ATP10B, CYBA, LDB3, DEFA1B, CARNS1, NT5C1A, CYP2A7, HSPA1B, YBX3, SLAMF8, STC2, TCAP, C6, CA4, H2AC4, CT45A9, GPX8, REP15, IGFN1, CEBPB, IL2RG, ICAM1, SLC26A3, H3C2, FCGR1A, MS4A4A, GABRR2, H2AC12, TNFRSF11B, OR7C1, IFI30, MMP9, SERTAD1, SPACDR, THSD7B, IL21R, RDH16, RGS20, LVRN, C19orf38, ZNF695, GMFG, USP17L3, IKBIP, ADORA2A, SHISA3, TNFAIP8, NKAIN4, CFAP251, GRID2IP, TMEM71, SLC6A3, PLOD1, CTSS, MEFV, GBP2, FREM2, DDIT4L, USP17L29, MS4A14, MYCT1, TNFSF9, LRRIQ1, MAGEA12, NPC1L1, LRRC46, BTNL8, AZGP1, DYRK3, TAF7L, ABCC2, CPB1, BIRC3, FCAR, JAK3, RBM3, LSP1, LGALS3, FGR, LST1, EIF4EBP1, ZNF729, AIF1, GOLGA6L25, S100A8, SPATA18, MMRN1, DAPP1, AREG, XBP1, CD180, H3C7, CLIC1, SLCO2A1, SOWAHA, USP17L30, DNAH3, CFI, NFKB2, SSTR3, NLRP12, DAO, SESN2, TRIB3, TLR5, IGSF1, GADD45B, GRM2, PYCR1, SIRT4, PNP, ATF3, NR4A3, TPD52L1, MUC5B, HAL, GNLY, CASP1, BTNL2, FPR1, P4HA1, C11orf96, CKM, SOSTDC1, PTGER4, GAGE13, PLAC8, SLC52A1, ZWINT, VIP, TP53TG3F, PRKD2, USP17L10, TRIM5, KLF16, IRAK3, PLAUR, MAFF, GOLGA6L6, GOLGA6L22, HSPH1, TFEC, KLHL21, KL, TMEM236, KRTAP5-7, FCGR3A, PKHD1L1, NNMT, TPST2, NAMPT, EGR2, GOLGA6L24, NCF4, FCGR2B, IER5, PKP2, SLC38A2, PTGS2, RNF212B, MUC16, ITPKA, SLC5A3, HCAR2, NTRK1, MSX1, CCNB3, NPTX2, BHLHE40, SELE, MT1G, PLK5, WNT7A, MYBPC2, CFAP43, TNFRSF10D, PTPN7, TEAD2, SPANXC, PIM1, USP17L13, MEP1A, IL18, CNGA3, TMPRSS6, GAGE12G, SLC11A1, VWA5B1, METRNL, GPNMB, CALCR, PPP1R15A, DRC7, VEGFA, TMEM156, TESC, CCDC81, ADM, GAS2L2, CXCR1, NBPF4, MCTP2, CFAP54, GPSM3, S100A9, FGFR4, C1orf87, ST14, USP17L28, SERPINH1, TH, P4HA2, SERPINA3, SLC18A2, PRRG4, FBN2, CBLN1, ZNF366, JUNB, USP17L7, BNIPL, VSIR, SH3RF2, MICB, CFH, RASGEF1C, SLC22A6, AXDND1, COL8A1, OR2D2, AKR1C3, GADD45G, SGO1, DNAJB1, AQP9, NPAS4, TBX6, STX11, CGAS, INKA2, FOXB1, TSKU, CNGB1, TACR3, H3C11, HSPA1L, TPH1, HNF1A, PTMS, ZNF878, RIN1, RPS28, LOC100653133, LPL, CCN1, HILPDA, TRHR, TNFRSF10C, MOXD1, PNLDC1, DUSP4, MS4A6A, IL10RA, NDST4, UBALD2, CARD16, SLC1A7, ONECUT2, FCGR2A, VNN2, EBF3, LCP1, NBPF6, SRGN, TOGARAM2, USP17L2, RUNX1, SH2D6, GAGE2A, ARHGAP15, ADGRG3, TOP2A, EDN3, RGS9BP, NUP210L, HTR2A, MAPK4, HSPA6, S100A6, KIF25, EFCAB12, CEBPD, ATF4, KLHL33, CYP2A6, CR1, PPBP, ARSI, SNX33, SERPINE3, FZD7, CACNG5, CAPS, HPD, CASZ1, OSGIN1, CFAP161, ZMYND10, ANG, IFNA6, CCKAR, UBALD1, MCOLN3, SPP1, CR1L, PIM3, SLC23A3, STC1, KCNE4, NOTUM, APOBR, SPMIP5, TBX15, MGAM, S100A4, GBP6, FCGBP, TLR2, RBM47, NIBAN1, PROK2, ADAMTS3, CFAP57, RBP3, FZD9, RRAD, CD300A, IER5L, CYP27C1, ZCCHC12, LILRB2, CFAP47, CCRL2, CP, KLHL10, OR10A4, RAC2, SAMSN1, H3C14, SERPINA1, COL9A3, SMTN, FOSL2, TP53TG3C, GEM, MAP3K19, SCART1, TP53TG3E, CACNA1E, S100A11, SLCO4A1, WDR88, RCC1, ARHGAP36, CHAC1, C5AR1, DENND2D, C19orf33, CASP7, LOC102723655, PPP1R3G, KCNE5, CDC45, CCL2, CLEC2B, FXYD3, SERPINA5, RNF144B, PLIN2, FLT3, CAPN13, CCL4, DEFA1, CFAP299, IL27RA, ADRA2C, IL18RAP, CFAP90, RFX2, MKNK2, FCGR3B, H2AC16, ACSM6, FOSB, RAB20, SLC17A9, ISLR2, EMP3, CFAP65, ADH1B, PLSCR1, OR1L6, OBSCN, KRT83, MTSS2, SYNDIG1L, CSAG1, CMTM6, USP17L19, USP17L21, CCDC102A, DAPL1, HK3, SIGLEC9, TMEM26, JDP2, LOC102723713, HLA-DRA, RNASE2, FAM107A, C1QA, CASP4, JMJD6, PXDC1, NAB2, KYNU, MRPS6, TGIF1, ACY3, ANKRD34C, HS3ST3B1, PCDH20, MORN5, TRIP10, RIPOR3, GAGE12J, FOS, LHX1, ANO2, KIAA2012, EMP1, PLP2, LILRB3, NAALADL1, RAB39A, SQOR, ANKRD37, SLC52A3, DDIT4, VAMP8, LOX, SERPINF2, CXCR4, APLNR, LHX6, C17orf67, BCL6, SMAD6, TG, STXBP2, LAMC2, CIRBP, ATOH8, CERKL, FLT1, DUSP1, TP53TG3D, PRB1, HSPB1, CKS2, RSPO3, CLIC2, PIK3AP1, CXCL8, FPR2, KLF10, GPD1, LOC102724428, PCOLCE2, ZNF787, MT1F, H4C2, CSF2RB, DNAH11, LILRB1, CXCR2, IQCN, LY96, SIGLEC7, OLFM4, OR1L4

Column: Table_1.xlsx-Supplementary_Table_5-Unnamed_5
Genes (735): ZNF438, MCOLN3, ADGRG1, RAP1GAP2, CYP27C1, UAP1L1, RTL3, C3orf80, SBSN, COL5A2, PIK3C2B, BMP4, NEXN, PNPLA7, CRPPA, VAV3, HS3ST3B1, PDGFD, AJUBA, CCN5, ESYT3, MTSS1, TMEM100, ENC1, CCDC69, SEC14L5, LAMA5, ALDH5A1, NCR3LG1, UBXN2B, DOK6, SLC22A15, CXCL12, HSD11B1, TACC2, ADAMTS6, ZNF281, LAMA1, MCF2L, SIGLEC15, PTGER4, MMP15, PCDHB2, SLCO2A1, SIPA1L2, SHISAL1, NRG1, IFI6, CLCA2, RASD1, HHIPL2, MROH9, COL12A1, SH3BP5, GDF15, PCSK4, RAI14, CD163, PDE4B, FILIP1L, CPM, GEM, TJP2, NR3C2, CLDN1, SLC7A2, STC1, CLDN23, IGF2, INSYN2A, SVEP1, NPC1, DUSP10, LY6G5C, DCLK3, NR0B1, EPHB6, SPAG4, TOR4A, RAB38, YPEL4, RAB36, ZDHHC23, INSIG1, ENPP2, CACNG7, EYA1, LYSET, FAM110B, TNFRSF14, ZBED3, ALDH1B1, NPTXR, PTGES, CCN4, NKD2, NRL, EVI2B, NPTX1, LRATD2, GPRASP1, SEMA6A, CHRDL2, TMEM38B, CHD9NB, PCSK1, TACR2, WNT11, HECW2, AP3B2, PNMA6A, FGL2, ACACB, LGI2, FGF5, PPARGC1B, GPAM, ENPP4, HSPB7, PCDH12, KREMEN1, NANOS1, AMY2B, OLFM2, PTGDR, FDFT1, PRDM11, LYPD3, NBEAL2, FNIP1, CAMK1D, DCHS2, CD70, ANKRD36C, TXNIP, VAT1L, SPTLC3, ANK3, ANKRD10, ETV1, SERPINB2, MEX3A, CPEB2, ALK, TMEM200C, HR, EPHX2, LYPD1, EFR3B, S1PR1, GLIS1, CNN3, TSPAN11, LRRC1, EFEMP1, RNF182, VIT, XRCC2, NAMPT, CRYBB3, ADAMTS12, SLC1A4, RPS6KA5, TRABD2B, MAN1C1, KLHDC9, ST6GALNAC2, MTUS1, MAFB, RENBP, KCNJ18, ASPRV1, USP18, GRIN2A, DDIT3, AP1S2, FZD10, PCDHB16, ERMN, RASL12, MSMO1, KLHL13, COL1A2, WDR35, SALL4, PARP15, SOCS2, NMB, CXCL5, N4BP3, INS-IGF2, GPRC5A, GASK1B, FGF18, ITPR1, ABLIM1, EPM2A, ACVR2A, CTSK, AK9, KLHL21, S100A2, RETREG1, LCP1, DNER, TNIP3, NOXA1, GPC3, DUSP4, PEG3, ESR1, MYO16, PLK2, IFITM3, SDK1, ARHGAP11A-SCG5, AQP11, CENPF, RBM47, AQP9, NIBAN1, EEIG1, CELF2, VEPH1, NDRG4, IL16, GRIP2, CYGB, KCNMA1, PRCD, WNT9A, ITPR3, GALNT16, PTPRN, CDHR3, CYRIA, CEBPA, ZNF135, TOX, TMEM47, RAB33A, TMEM26, ZNF469, FOXO1, CRYBG1, TNRC6C, AKNA, KLF4, FAM107B, PGM5, PPARGC1A, LOC102723996, CELSR1, BHLHE41, IDI1, ARVCF, FAM149A, C2CD4A, HSPBAP1, HRH2, PATL2, RASGRP1, LRRN3, PAPPA2, NEFM, RUBCNL, EPB41, CTSO, SYN3, COL13A1, KCTD12, KLF8, ADM, BMPR1B, SEC11C, CGNL1, ZNF385D, HSPA12B, CERS4, GHR, MERTK, HK2, PCDHB4, HILPDA, ARNT2, REPS2, FBXO32, PDK4, CPZ, OSR1, SFRP1, DOCK3, FRAS1, SQLE, DRC8, PCSK1N, TGFB2, PCDHB15, DGKI, PFKFB2, EDIL3, PNLIPRP3, APOE, SLC16A6, CD9, GUCA1B, SLCO4A1, UNC13D, KCND3, TULP4, NRCAM, C3orf70, SORBS1, NTF3, RHOBTB1, FASN, GJB2, NES, RRAGD, ADAMTS5, DRC3, P3R3URF-PIK3R3, TNFSF10, COXFA4L3, CACNA2D4, IL6, GPAT3, SYNGR2, CEMP1, CDH23, TIMP4, LYNX1-SLURP2, PSEN2, ZFP14, FAT4, MICAL2, RCBTB2, MCTP1, DTX4, RGS17, CSGALNACT1, WWC1, C3, HAS2, LONRF3, DCAF12L2, DSP, TP53I11, FHIP1A, NOTUM, VGLL3, PIANP, CELF6, LY96, FGF14, RAPSN, ELAPOR2, VANGL2, SYNM, CYB5R5, SCG5, CYP51A1, LYST, MARCHF3, CYFIP2, ADAMTS1, ST3GAL5, RALGPS1, MSRA, HSPA4L, MMP16, TNFRSF10C, KCNN4, CHI3L1, DOCK11, H2AC25, RAB11FIP4, TPRG1, DCLK1, RTL5, IDS, KCNJ12, DACT1, FAM180A, TRANK1, GPR68, BRINP1, COL7A1, TSPOAP1, GALNT15, DLC1, TPM1, ACOXL, CADM1, TRAF1, LAT, CTSS, FAM217B, CBX7, CLK1, GPR37L1, NDNF, FRY, ICOSLG, UNC5CL, STARD4, CLIC2, EPHB2, PPL, DDIT4L, HOXB13, STEAP3, NFE2L3, PLCB4, PRKAR2B, ABI3BP, CAND2, FUCA1, FRMPD4, ZC3H12C, ALDH3B1, ANKRD29, DOCK4, RIMBP3C, ADTRP, LRRK2, VWA5A, MATN3, CPEB1, ABCA5, P3H2, SCARA5, ACTG2, CLMN, NAPRT, ADHFE1, KIF26B, DLG2, SCARF1, NREP, ARHGAP31, ADGRB2, P2RX7, CHST2, FAM161A, LMO2, C9orf72, PLD4, HGF, ITGA3, ERCC2, TSSK4, PHF7, PAG1, ZNF334, FUOM, COL8A1, OBSCN, SVIP, CLSTN2, RTN4RL2, GPNMB, TRIM9, EYA4, NACAD, KIT, FCRLA, ABR, NMNAT2, SOX5, ADGRG3, EFCAB7, VMAC, BCL2L11, TSPAN1, MLPH, NUDT14, GALNT13, SPMIP1, ZSCAN16, ZNF582, CREG1, PIK3R1, PRG2, SEMA6D, PIK3R3, SLC17A9, FAT3, IFI27, FADS1, CCN3, PPM1J, SLITRK4, PDCD1LG2, PTGFR, PPP1R3C, SHE, PHKA1, SFRP2, ACADSB, CLDN4, PRSS21, KIF13B, PDE1A, MYO15B, FRMD6, MTERF4, TG, BCL2, ATF5, PLCL1, CDC42EP3, MDK, PCDH7, VCAN, LRATD1, CFAP70, PRDM1, IRF4, PLIN2, DES, LRRC56, CUBN, GLDN, CAPS, NRROS, TRIB3, PARM1, RASL10B, KLF5, NOX4, ASIC3, RXFP1, SNAI1, PLD1, LMO3, KHDRBS3, MET, PASK, SRFBP1, SYNE3, YPEL1, GIPC3, AHR, LCTL, BIRC3, STEAP2, IL36RN, IL13RA2, HCK, SCG2, SGIP1, MYLIP, SYPL2, ITGA8, CRYGS, SLC7A8, BST1, ANKRD24, HSD17B14, KIAA1671, CES1, GPRC5C, SCNN1A, LAMB3, PCDHB14, PDE7B, IL36B, PLOD2, IRAK2, ARL4A, RAB27B, ATP8A1, PSG1, OVGP1, SLC6A15, PPM1L, FRMD5, FGFR4, FDPS, IL1RN, GPR150, LFNG, FAM131B, GDAP1, ZCCHC14, JAG2, MMP8, ITGB2, HMGCR, ST8SIA1, EVI2A, CAMKK1, PDK3, GRIA1, SLC13A4, EDN1, MBNL3, SPOCD1, TSPAN18, CNKSR2, SHBG, KCNK15, GALNT17, ANK2, ABCA1, SORBS2, RAI2, FNIP2, PAPLN, ANKRD36, GPRASP3, SLC22A5, SEMA4D, IGF2BP3, COLQ, AKAP3, SLC6A6, CATSPERE, AFF2, MVD, TMEM150C, CNIH3, BGN, POSTN, ZNF521, HMGCS1, FN3K, SH3BGR, TNC, CYP3A5, CCDC170, SETDB2, PLXDC2, IL1B, CHDH, ACKR4, SLC1A2, PLD6, PCDHAC2, LAMA3, ZNF600, LDLR, FAM216B, RCAN1, KLF15, SOD2, FER1L6, KDR, ANKRD36B, IL11, STX1B, GFRA1, GPR39, AMDHD2, KIAA1217, ANGPTL4, PRXL2A, AGTR1, FABP3, CLGN, EDNRA, SNED1, SLC7A14, EBP, CH25H, G0S2, AFAP1L1, LGALS3, TLR2, TNFAIP6, PDZD2, PLXNA2, PHEX, LAPTM5, ADAM12, WFDC2, MBOAT1, TNFRSF8, CCL7, APCDD1, ADCY1, TMEM255B, IL6R, EGFL6, XYLB, FSTL1, GSTM5, LHFPL2, CACNA1G, KY, SERPINB7, ST3GAL6, AHNAK2, ACVR2B, TTC21A, BMPER, DUSP8, PILRA, CMPK2, CTTNBP2, TMEM233, POPDC2, PLXNC1, LOXL3, ANGPT1, FYCO1, ISM1, TSNAXIP1, ZNF396, SVIL, CXCL6, RSAD2, ENOSF1, PPFIBP2, MCTP2, PSAP, PCDHB13, DSG2, LGALSL, ANK1, ADCY8, SLC23A2, GREM1, SLC6A17, ARHGAP27, VPS13C, ELF3, TBC1D8, OLFML2B, DMKN, MMP9, RASSF2, ADAMTS8, SPP1
